Paper: PMC4951343
Source: Rummagene, which extracts columns of genes from supplementary tables. Genes are given as human symbols even where the study used another organism, and not in the table's order.

Column: oncotarget-07-18953.nxml--Gene
Caption: List of gene mutations in 31 primary tumors by best overall response to panitumumab treatment identified within the Illumina-based sequencing oncopanelN = 10 (%)BRAFEGFRKRASHRASNRASAKT1ALKERBB2IDH1IDH2KITMAPK1MAP2K1MTORPDGFRAPIK3CAPTENSTAT1STAT3TP53
Genes (20): ERBB2, AKT1, STAT1, BRAF, MAPK1, MAP2K1, MTOR, TP53, KIT, IDH1, IDH2, KRAS, PIK3CA, NRAS, HRAS, STAT3, ALK, EGFR, PTEN, PDGFRA
